Source: Rummagene, which extracts columns of genes from supplementary tables. Genes are given as human symbols even where the study used another organism, and not in the table's order.

Genes (492): ATP6V0B, CAPN15, ZNF10, PRDX2, SPECC1L, PCK2, UGGT2, NDRG3, MAFG, CC2D1B, BST2, ZNF443, CDK11A, PM20D2, ATP6V0A2, GCLM, G6PD, UNG, LAMTOR5, IGFBP5, BNIP2, RASSF1, CHCHD7, MTCH1, MAPK13, SUZ12, GAMT, CD276, STK35, H2BC5, TRIM21, VAMP4, SLFN12, PHLDB2, LZIC, VDAC1, SFXN4, RBM12B, CLEC3B, ICMT, UFSP2, ANKRD6, IRAK1, TMEM158, EEF1AKMT1, CLEC2D, PIAS4, PHF1, MYCBP, ROM1, NTN4, MVK, CHM, PLXNA2, MAGEL2, ILF3, HDAC8, TMEM192, AKAP12, TIPE3, LSM14A, PLOD3, TOR3A, TTC13, AXIN1, POLR3GL, PAF1, RTF1, GSTM5, SLC25A19, E2F6, STIMATE, MON2, JMJD6, CMIP, CREG1, FNBP1L, RHBDD1, SLC25A25, PTPA, SLC1A5, UTP23, FBXO17, DDX47, LRATD2, ZMYND8, EHD2, RBM15B, RTEL1, FAM8A1, CTDSPL2, ATL1, SNRPB, TINF2, TERF2, DNAJC13, UGGT1, PPA1, RPL21, NIN, SLC25A4, TMEM185B, ARL15, NECTIN2, OPA3, ZNF770, NME4, SNAPC5, CASP3, CADM1, VWA5A, PCED1A, KIAA1217, RNF34, IMPACT, GK5, GBP3, MBP, BRMS1, WDR47, RETREG2, EMC2, UNC45A, SLC2A8, RPS27A, NSUN5, UROD, ZNF226, HSF2BP, TFAP2A, TMEM14A, NR2F1, CACNA1B, SULT1A4, BICD1, ADRB2, AHCY, SULF2, TBX3, GOLIM4, SLC7A11, SMAD7, ABCC3, CAMK2G, PFN1, TAP1, CDC23, ZNF792, SRRM1, DNA2, POPDC3, ZNF654, FAIM, GLI2, AGL, ATP2C1, ANKRD13C, VIT, LNPK, NDEL1, JAM2, LRRC58, EHD3, ACSL3, ITPRIPL2, MYO9B, UNKL, XPR1, SMO, TMEM117, PRMT3, JADE1, DGKA, RP9, QDPR, POLR2J3, PRDM8, FOXO4, ALAD, GPC1, ANKRD9, BCAN, FBXW2, FTL, FBXO2, HOXB1, SEMA3B, CEP95, MRPS16, ZNF627, RAP1GDS1, RAB40B, TPT1, CDK18, KRAS, PEX7, RGS12, DLAT, TRIM37, TMEM50B, MAP6, TM9SF1, NFIL3, MTHFD2, UPF2, HAX1, EPRS1, CYB5R3, MLKL, DEF8, KLC2, GARIN5A, ACAP2, PLXDC2, SHMT1, GCC1, GNG10, WARS1, CARS1, GTPBP8, ZNF148, UBAC1, GAR1, TMEM25, RPS19, ZFR, RAC3, CALML4, POP4, DZIP1, SIRT2, TRAPPC2B, ZXDB, ZNF646, SAP18, CSTF3, TRIB3, CDH10, FIGNL1, POP1, POMT1, NCALD, CCDC43, PPIG, GPAM, DNAJC21, MGST1, ARID4B, ZNF30, SLC39A3, DPY19L3, BCAP31, CPNE3, PLPP6, RBMS1, POLR3G, FBXO22, OXSM, GSDME, SLC2A11, PTBP1, ZNF324, SLC25A23, ALKBH8, ZNF616, MIF, WDR75, ZMYND11, ZNF550, LY96, AP4M1, SORD, PSAT1, VMP1, KLHL27, STK16, NFYB, NDUFB3, RPAP2, ATP5PB, COX6B1, MBOAT7, MMAB, LIN54, CORO1B, EVI2A, PODXL2, SYNJ2, SCN1B, ICOSLG, ZNG1E, CEP68, LIN37, TRAFD1, PHGDH, OCIAD2, ATP8B2, PPT2, MFGE8, FBXW5, SLC22A17, WRN, GGH, ZNF605, DENR, XG, PRKCZ, ZNF839, CBLL1, CSHL1, PRKAG1, MYOZ1, EXD2, NIBAN1, NTMT1, ZFAND1, ZNF594, CNTNAP1, EZH2, TBC1D17, GSR, ERN1, KCNJ8, SNRPA1, PFDN5, LTO1, HM13, DAPK3, ATF2, ECI1, CCDC126, ZNF669, LUC7L3, GNB5, TIMM8A, DDI2, APEH, ODC1, ANAPC11, CYP51A1, NT5C, B4GALNT4, MYO9A, DMAC2L, CPSF3, OPCML, ZXDC, ZNF518B, ACTR1B, CHMP7, CDK13, RIDA, TNFRSF25, PRKAA1, SLC3A2, SMG7, PDK3, GBP2, RPL31, SLC49A4, EIF4E3, BOC, PIGY, U2AF2, ZFP91, ARSD, NBPF14, EXOSC10, ATP5PD, B9D2, PRKCH, AMACR, AP4S1, CBX3, TXNRD1, CBS, CDK7, SLC7A5, CDIPT, EXOSC1, FAM3A, SEC22A, TMEM106C, MGARP, SEC24C, NCOA6, ASIC1, LNX2, TMLHE, IRAG1, GTF2IRD1, ABCC4, CUL7, FARSB, MRPL40, COQ8B, CGGBP1, WNT5B, SIRAL2, BCL2L12, FBLN2, KIF3C, AP2S1, LRRN3, DOCK2, TSPAN6, CDC42EP4, JUP, PI16, ASB9, GRIA3, PTGFRN, HSD11B1L, DGCR6, KRR1, MAPK6, GRPEL2, PLAAT3, PRELID3A, SLC6A8, THRA, STARD13, SURF2, ANAPC5, PITPNB, SLC43A3, GREM2, DDX55, CD2BP2, ANKZF1, CEBPB, PLXNB3, RFXANK, DUSP14, PRPS1L1, UEVLD, ASPHD2, RPL23, CD1C, LGALSL, MRPS21, GOSR1, FGFR1OP2, STAG1, ELN, RCN1, SOCS5, CANX, KCNMB4, RGL2, PFKM, NAPRT, NQO1, GOT2, TSC22D3, NUDT18, MRPL47, ATP5IF1, LTA4H, SWAP70, NPC2, SSH1, DNAJB12, ARPC4, CORO7, ABHD5, RFK, PLCG1, NIPSNAP1, IGSF3, DHX40, PRRG1, AHCTF1, SERINC2, SIN3B, SRI, SLC6A9, CLCNKA, CPM, INPP5E, HSPA1B, DPP3, CCND2, MTPAP, CASP1, SUMF2, VIM, COX6A1, IRF7, UBL5, ADH5, MTMR2
Column: pone.0021907.s009.xls-Sheet1-Unnamed_1
Caption: but 16 had the same direction of change. In vehicle treated cultures, 645 probes (**Table S3**)  Fold-change gene expression changes in Vehicle-treated hONS cell lines. (XLS)  Click here for additional data file

Genes (2055): TUBA1A, HDHD2, DMTN, ADRM1, CUTA, CBR4, SERPING1, ZFAND1, PRDX2, IL6ST, SIN3A, TRIM25, TNFRSF10D, WASHC2C, PIGZ, DCAF7, GAMT, SYVN1, ANKRD6, RAB11FIP1, NDUFA9, AGPAT3, ERP29, UNG, DDX31, CCDC85B, CNIH1, ALDH2, LSM10, ATXN2L, RIDA, TMTC3, XG, ZNF326, ALDH1B1, PUM2, GARIN5A, NEXN, ZNF514, MYADM, TMBIM6, VCP, ACOT11, TRIM2, ADM2, NUP54, ECD, UNC13A, PNKD, RNF11, TAF9, UPF2, TMEM171, UBE2D2, PFN1, EXOC1, ANKRD26, NDFIP1, MECR, IFNGR2, UTRN, NLRX1, ANKRD13D, HIBCH, TTC1, GMPPB, GLG1, TRAPPC6B, EAF1, EVI5, WBP11, LAT, RTL8B, RNH1, RPS6KA3, JADE1, KAT6A, PAFAH2, DPH5, SNRNP27, DYRK3, CRAT, NSRP1, DOK4, CCNT1, PHF3, TCEAL1, ATP5MC2, VPS13C, SGF29, CLEC2D, GAS6, NF2, GAR1, NAT10, KIAA1143, CA11, PLEKHJ1, MIX23, NMT2, BABAM2, P3H1, IPO4, HNRNPA1, ADSL, DCUN1D5, DIAPH3, KCTD20, NIPAL3, GATAD2A, MOGS, RPL36A, RPL17, MEPCE, DDX17, ZNF207, LAMTOR5, FAM13A, GIGYF2, WDR73, UBL7, GSTO1, MAP1B, CBX3, PEX19, GPR180, ART4, ADAMTS5, RAB7A, SELENOW, HOXD12, ASB6, ZNF444, TBL1X, YOD1, EIF4ENIF1, SCAP, BCAS4, XBP1, VAMP4, TDP1, ATP5ME, ATAD1, FOXK1, KIF16B, DYRK1A, MED8, MLH3, CEL, RBX1, COMMD1, CDC42, MATCAP2, MYH9, SEC14L1, GRTP1, SLC39A3, AATF, SHMT2, KLF12, ZNF395, CXCL12, COG3, POLR2J3, NGRN, LRRC42, METTL9, CHPT1, SLU7, MTMR11, GCDH, IWS1, ELOA, CLASP1, MYO9B, LYST, UTP11, ENO1, TMEM25, MMS19, B4GALT1, PSAT1, SLC29A4, DEDD, PANK2, SRI, EXO1, CASP6, TYK2, SACM1L, NME2, PYCR2, ITGA5, GALK2, CRIM1, GSR, CTNNB1, INCENP, ITGA10, DNM1L, PSMC4, PQBP1, ARHGEF1, CLYBL, MCM3AP, CCDC92, KLHDC10, RPL26, GPT2, PHGDH, NSF, IRF7, RPAP2, SNRPD3, SLC25A39, HEXB, PCGF6, TRIM28, RPL29, SLC39A1, TP53INP1, TMEM185A, HECA, COX5A, ZNF33A, SF3A3, PPA2, OTUB1, DENND4A, ORC5, SEC23IP, CDK18, RPS17, IVNS1ABP, NDUFB7, EMILIN1, ATP11C, CREBZF, DESI1, RTL8A, FAM133B, CCNYL1, KLC1, ABCF1, MAGEE1, ZNF266, MTMR2, MMP14, DIABLO, BCL2L1, MRPL44, CCAR1, STRIP1, ARL2, LRWD1, TNPO1, EXOSC2, EZH2, TRIM65, TSNAX, KIFBP, PCK2, DNAJC11, PKD2, ATP2A2, SLC7A11, TMEM39B, SAMD4B, ITPRIPL2, PODXL2, PIK3C2B, DNAJC27, NUP43, VPS37C, TBC1D20, ATP6V0A2, ERCC4, FAM8A1, RNF19B, PCID2, SENP2, LYSMD1, GLE1, KIF2A, SLC25A46, SAMD4A, USP14, NUPR1, AP3M1, RPL26L1, AKAP13, LRATD2, CSPG4, CDC26, FBXO11, EXOSC10, RWDD1, LTBR, IKZF2, GPHRA, NHS, ZMIZ1, GK, MED22, MAFG, F2R, H1-0, CSF2RA, NOP16, CDC42BPB, SIGMAR1, MGAT4B, CDC20, TFG, AHR, TOP3A, H2BC5, BST2, TMPRSS15, ACSL3, PCDHA5, BAG3, CYRIB, ZNF384, HINT3, FKBP1A, KITLG, METTL4, PCMT1, NME4, ATL1, KCNMB4, ACTR2, KANK4, PLAGL1, UBB, STX7, SNX25, PSMC2, TRIM23, CSNK1A1, RBM7, BICRA, UBC, CASP2, RIT1, MIB1, VHL, OSTC, ASPHD2, NOL11, LONP2, PSMB5, LIG3, MCL1, SMAD5, PUS1, RAPGEF1, USP9X, IFIT1, DPH3, CCT7, ABCA5, GLRX3, SUPV3L1, PRPF8, PHLDB2, MIEF1, SLC2A6, H4C12, ZNF618, PRELID1, GTF2I, RPL24, H3-3A, PES1, LAPTM4B, MRPL37, TIGD5, EIF2B2, COMMD8, DDA1, SACS, ERBB2, SLC3A2, BOLA2, RSBN1, CD276, SLC45A3, CD83, ZNF217, L3MBTL2, RPL36, SDCBP, TNS2, MORN2, DHX33, CDC23, LPAR1, SPAG16, CD1C, ZNF679, RABL2B, RFX2, ARFGAP3, EEF1A2, CALCOCO1, FLAD1, TANC1, ILKAP, MRPS22, CEACAM1, AMACR, ZNF776, TTC7A, DMPK, MDH2, YIPF3, ADCY7, PXMP4, LPCAT4, VIT, ITGB1, ALG1, AFTPH, EPOR, ZFP91, GBGT1, MKLN1, UBR5, SMYD2, CRK, ZC3H3, LRCH3, ALG14, LAMB1, TMEM184B, TRMU, GORASP1, MAP2K1, UBE2Q1, NFX1, CRLS1, ARHGAP12, RALY, MXRA5, POLR2G, UGP2, HEATR1, EIF6, KDM1A, ABL2, LY96, TEAD3, MTHFD2, PRPS2, REEP5, CLN6, CREB1, FBXO3, ARL15, FTSJ3, SEZ6L2, POMT1, HMGN1, PMS1, CDH10, INPP5B, BAD, PPP2R1B, SRP54, RTN3, GSK3B, GPRASP2, PSMC3, PIM3, ATP5F1C, MPRIP, MAPK6, BIRC5, HCCS, ZSCAN16, DXO, IPO7, SLC4A2, VPS13A, CAMK2N1, PIP5K1C, DUSP18, BIVM, FANCD2, IKBKG, ZBTB43, ADCY3, AKAP12, MRPL43, CUTC, MCM7, SRFBP1, SGPL1, LACTB2, KLHL7, IQGAP1, CSGALNACT2, SMARCAD1, RIPK1, PTK2, RPS28, RPS15, EIF4EBP1, CD34, CBX7, TMEM107, DEXI, NR2F1, CCM2, PLEKHM1, BCAS2, SLC25A26, UBA52, SORD, NUDCD3, ATP13A1, AARS1, ZNF512B, AKR1C2, ELN, ORC3, ABCF2, CCNC, ZNG1E, NIPBL, POLR1D, EMC6, EIF4G2, PDCD6, GNAI2, ZNRD2, CAST, IRF9, CHMP4B, DOCK2, ITGBL1, SNRNP40, KDSR, XPR1, SNX5, CALU, SLC25A23, TPCN2, LRRC14, CEBPG, DET1, MEX3B, HMGCL, RNF145, CD2BP2, BCDIN3D, HNRNPUL1, UTP3, NUDT6, LSM12, KLHL12, ZNF689, SPATA20, EXOSC8, PIN1, RPS9, LRBA, ZHX1, HSPA9, NUP62, TRIP4, PLCXD3, PIK3C3, ZFPM1, CAD, LANCL2, PDP2, DRAM1, VARS1, MGARP, PTMS, RNASEH2B, PLRG1, HIVEP1, HINT1, HS1BP3, XPO5, TENT4B, DCLK1, MED27, CEPT1, SUV39H1, VDAC1, NPTN, CNNM3, ALDH9A1, RAB5B, RRAS2, FHL3, MRPL36, DCTN4, BCAP31, CSTF3, PRR13, CCND2, BRPF1, MED16, DRAM2, REXO1, SNRPD2, BHLHE40, CPEB2, ZNF558, RUNX3, ZNF787, MTFMT, RBL2, POLR3D, ZNF512, KLHL21, MOV10, MYOZ1, TRNAU1AP, DTX3, HACL2, ANAPC7, SCARF2, TRIB3, GYPC, JUND, CCT6A, TBC1D8, HERC4, GALNT1, EIF2B5, ISCA1, MAPK12, NUDT3, CASP3, ALG13, HARS1, SLC1A5, RPS6KB2, SRRM2, CYC1, PMM2, CSNK2A1, ADAMTSL5, EEF1D, PIP4K2B, LUM, CORO1C, TRMT10B, ZNF280D, PHF21A, DCTN3, PRCP, GBP4, LZIC, CASC3, DENND1A, AGFG1, SRP9, UNC45A, SMG5, MAP2K4, CCDC25, MCRS1, B3GNT2, MDFIC, SF3B2, TRAPPC9, RRBP1, PRKCSH, PLSCR3, CIAO3, TRIM33, PIGY, ATM, STARD13, DCTN6, DLGAP4, CPXM2, CLSTN2, WDR1, ZNF317, NAV1, RNF123, RAD23B, NUDT9, MID2, POLR1B, RARS1, PTPRF, PDZRN3, PURA, WDR26, APPL2, MOSPD3, ZNF644, HNRNPA0, CACYBP, GOLGA1, MTARC2, CLDN20, SCMH1, ACTN4, ASCC2, RBM33, TMEM51, API5, HSD11B1L, AASDH, ZNF484, MRPL49, MAP6, ZNF580, AGAP1, HOMER3, SCAF11, SOCS4, LRRC23, PTRH2, STK16, GMPR2, OSBPL8, DRC4, ERCC6, COQ6, WDR18, TCEAL9, SUB1, NSMCE1, GNAQ, MATR3, ICAM3, APOBEC3F, SEC24B, CLINT1, DNAJC17, AKR7A2, PAK1IP1, ASB3, IKBIP, TIMP1, CDK11A, DEDD2, ZNF830, PNPLA8, UBE2Z, SNX1, MVP, RPS21, FDFT1, CDC42BPA, ATOSA, INTS9, CLK3, SCN3A, COPS2, KATNIP, SESN2, SRSF6, MYO6, NUCKS1, EMG1, H3C10, MRPS11, GPR27, CFH, NDUFS4, VWA5A, ZNF594, POFUT2, USP40, ATF6, POLR1H, WIPF1, NSD1, ZFAND6, ANKRD34A, ATP5MC1, HACD2, PRDM4, ANKRD28, TFAP2A, TMUB2, ZNF585A, LCMT1, LITAF, PSRC1, SQOR, ZNF681, SH3D19, PSMD5, LAYN, TTLL1, PIGB, ACVR1B, IMPA1, JUP, CDK5RAP2, BTF3L4, PRRX2, VAMP2, TRAM1, SAMD11, EI24, CHD9, SBF1, USP22, YAP1, CISD1, USP1, POLDIP3, LAPTM4A, ANKRD24, ATG14, HECTD3, CAMKK2, HEATR6, ERAP1, POP7, RPL10A, RAB35, PPIL3, FBXO10, CLDND1, DMD, THG1L, PLS1, CTSL, ATMIN, GREM2, ISY1, PDE4DIP, SYF2, MAP3K6, ZNF701, LDHB, TAF13, NBN, PNRC2, ARHGDIA, SLC7A5, SH3YL1, MYLK, SLC25A3, BCL3, LIMS1, EXOSC6, CEP85, FER, NTN4, EPM2AIP1, MCFD2, KIF3B, SMURF2, ERH, PDE8A, HOXC6, SLC2A10, YJU2B, COA3, HACD3, ZNF91, RPL39, ZMAT5, ASB13, SDHAF3, DDX59, ETS2, TUSC3, METTL5, DHCR7, OSTF1, ALOX5AP, SNRNP70, ARMCX5, RPL41, ARL10, PPP1R18, VOPP1, CTNNBIP1, PPIF, WNK1, SP3, ERCC5, ZER1, KIAA1586, ATP5MF, ARHGAP11B, TIAL1, AP1M1, ABCC1, NABP2, CLTA, DYNLT3, CEBPB, FH, ZDHHC13, RASSF7, SRSF4, GPHRB, MRPL22, BRSK1, RSL1D1, NVL, RFX5, HADHA, DENND2C, FBH1, TSPO, CHAC1, TFIP11, TTC4, CPNE3, PPP2R1A, RBM10, SON, SRPK2, COX10, NIPSNAP3A, TOMM7, DARS1, CD300LG, ANXA4, LAMB2, WARS1, AP1S1, USF2, PPP2R5B, KANSL1, HERPUD1, THADA, RAB18, RAB11FIP3, TRIP10, BRMS1L, ARF5, NUFIP2, TRAPPC1, SCN1B, ETF1, PCYOX1, NIN, TYW1, HOMER1, JAM2, ATG5, FAM162A, BRD2, ACSL4, CFAP58, PEX16, ZNF106, ARHGAP11A, FAN1, MRPL53, MBD3, RAB3GAP1, FAM20B, NAP1L4, SUCLA2, CHMP4A, CYTH2, ATN1, LDOC1, TMEM138, ARHGEF25, PAPSS1, MSRB3, NAMPT, AKR1C3, WNT2B, RARB, NPHP4, ZNHIT3, ZFYVE21, SARAF, ATP1A1, SETD2, NME3, ERO1A, INPP5E, ARID4B, DTD1, POLR3H, IMP4, EGLN2, CENPB, VKORC1, PTRH1, LIG1, DCLRE1A, MTPAP, IFT88, GPX4, MTREX, SUZ12, RABL2A, SLC22A17, PPP1R15A, DDB1, SIRT1, SURF1, TSEN34, TOR1A, NUP98, PCNT, FBLN2, NSMAF, ASB7, IGF2BP2, FAF2, DCP1B, INF2, E4F1, KCTD6, MMP19, EHD1, CCDC90B, TUBA1C, BMS1, ATG4D, TSPYL2, SFXN1, DUSP28, SMARCAL1, SLC12A2, ADGRL1, RPP21, CAMSAP1, ZNF791, DCAF6, ICE2, AGAP3, RPL23, ASF1A, HGS, TRIM44, BBS2, IFNAR2, FAU, TBL2, ANTKMT, PSMB8, PCSK5, LAS1L, ZNF264, ZNF394, PTGES3, NINJ1, PPP2R5C, UBQLN3, WDFY1, PARP6, NOSIP, HSDL1, KBTBD4, RAD51D, MOB3A, ZNF93, SMARCA1, TBX19, TBC1D17, CDIPT, AKIRIN1, RBMX2, MRPL11, FEM1C, DVL1, MITF, MLH1, ANO6, ODAD4, YWHAE, CLEC3B, KBTBD7, RNASE4, PPP2CB, TMEM141, MAPRE2, CNBP, PLPP6, SPC24, WDR33, SEMA3E, SEC24D, NCOA5, TMBIM1, XRN1, NBPF10, EIF4G1, CSRP2, SCO1, ETFB, PAM16, SH3BP1, SLC26A6, PRKAA1, ZNF548, HLX, COX15, MACF1, INHBB, CGGBP1, TGFBRAP1, SLC35A2, TMUB1, PANX2, HIF1A, RCC1L, PITPNB, MTPN, CC2D1B, MRPS16, WBP4, TNFSF12, KHDRBS3, DUSP14, BAG4, UPK1A, RAB40B, YPEL3, ROBO1, CNN3, PGAM1, RFNG, DBNDD1, CMTM3, ID1, NAP1L1, ANAPC4, PPP1R11, S1PR3, TELO2, ITPRIP, BTD, RPP40, HLTF, FBXL2, RBM12, RPUSD2, VSX2, MSL3, NUP58, CEP57, CPNE8, VPS35, EIF1, STAP2, PLEKHA1, CSDE1, UHMK1, EIF4E3, EXOC4, DNAJA2, ZNF626, SLCO3A1, ACTR3, DNA2, ZC3HC1, CERT1, UBXN1, LSM5, CUL1, GPATCH4, TJAP1, AK1, EIF5A2, COX20, EIF3F, ABI2, FEN1, CUEDC1, KMT5B, MEA1, ZBTB45, MADD, RPS27, PPP2R2D, RECQL, AGPAT5, TRIM27, CPEB3, AXL, CHD6, SYPL1, SNX7, PCED1A, TCF7L1, LMTK3, SRP72, PTBP1, TNFRSF25, GAK, AIMP2, PPP1R3C, MANEA, ELMO2, LYRM2, PPFIBP1, ALDH18A1, CYP2U1, CLDN23, WDR82, RIOK2, EVI2A, BSDC1, COG5, PRKCA, MAF, TRAM2, GDI1, SHMT1, NRBP1, P4HTM, DCLRE1C, RPLP1, FIP1L1, MRFAP1, MAGED1, ATG4B, GOLGA7, ATOH8, HNRNPH2, CLEC11A, ANKRD10, ZNF576, VEGFB, PTP4A2, OSBPL9, EHHADH, ASPSCR1, PDIA6, RAB29, RAB1B, PPCS, CITED2, UBE2E3, PEBP1, TM2D1, ZNF586, LRRN3, DNAL1, ZMAT3, LRRC47, TSPAN6, ERI3, ZCCHC24, NUP93, BNC1, ARMCX1, ARNT2, ABCC3, SPIRE1, KY, PDS5A, EPRS1, SREK1, MED12, CMTM4, KPNA6, EDF1, RPL30, EIF1AX, TUBB, SETD1A, MYCBP2, MRPS15, SORBS2, ZNF827, ATP5F1A, NOMO1, DOCK5, GTF2F1, MRPL21, PIR, HNRNPUL2, GTF2H5, SELENOS, PCBP4, TUBGCP4, TSPYL1, PGAM5, ADRB2, ZBTB33, KMT2E, OSGEP, RBM34, TMEM181, ADAP1, CBX4, TMEM106B, NPLOC4, GPC1, JMJD6, AGL, E2F4, YES1, RPL35A, AKR7A3, ANXA1, SERPINB8, SHC1, KCTD15, PIGF, YIPF5, E2F3, ZYX, CBLN2, L3MBTL1, TLE5, UBE2Q2, SIN3B, HEATR3, TRABD, CHIC2, TRMT1, CYP26B1, PRMT5, COP1, LMO4, E2F6, PINX1, APCDD1L, SRXN1, USP48, HELZ, TOMM20, FBXO32, CLN3, GCLM, PSMD13, RNF38, PMS2, FOXD4, KHSRP, SLC66A3, NUDCD2, RHBDL1, MAN2A1, SNX8, SLC30A9, PSMB6, AIG1, RPL31, SMO, VCAN, PKM, ADIPOR1, PTGFRN, EIF4A2, SMIM43, B4GALNT4, SELENON, MGST1, ZNF615, KLHL24, AMY1C, MBD1, SSH1, G3BP2, SMAD7, PAK4, FASTKD4, NFAT5, VGLL3, M6PR, PEX11B, SEC61G, PSMD7, QKI, XRCC6, PPM1H, ITPKB, RAVER2, UBL5, RDH11, ZNF226, STRN3, MAPK9, AACS, SLC9A1, ZNF746, PIGO, KEAP1, MAPK3, ZNF451, NKIRAS1, RXRB, ITPR3, IGSF3, CD59, FBXW2, SDF4, FHIP2A, INTS1, HAGH, ZSWIM4, NT5C, TSC22D1, SLC2A12, SERINC2, PPP6C, UBQLN2, IFRD2, CENPL, FOXP1, RAP1GAP2, TAF1D, SVIL, SLC7A1, TBP, ABHD11, HEXIM2, PER2, APBA3, ALDH3A2, NBPF14, NT5E, WAC, REXO4, EP300, PAF1, IGFBP5, TTPAL, CWC15, SLC75A1, TAPBP, SSBP3, PRCC, ADI1, WWP2, POLR2J, PRKCD, DUSP3, AP1B1, WDR7, COMMD5, CAPZB, PKP4, SLC25A4, TMEM45A, MRRF, PHYH, SLC35F5, CHD4, UBE2L3, KRTCAP2, SULT2B1, UHRF1, TOB1, SMIM3, RTTN, TAF4, MXRA8, PBRM1, INO80E, GRPEL2, MLF2, DUSP11, ALDOA, ZFAND2A, YPEL2, SEC62, HPRT1, FCF1, RPL21, SRRT, EEF1G, TRIM37, LRRC37B, RCAN1, COX6C, DNAJC10, MED29, SIRAL2, KDELR2, RFTN2, IPO9, ABHD5, OLFML1, SEH1L, PPRC1, CALD1, ULK1, SLC25A25, PSMB2, ZNF398, BID, PABPC3, LRRN4CL, TADA1, ZNF160, FASTKD1, CASP1, TM2D3, SPG21, PBX2, COL8A1, APRT, UBLCP1, ENAH, TRIT1, CDH11, PAQR7, FKTN, IDS, NFIB, ARL4A, AMFR, BAZ1B, EXD2, GOLGA5, PPA1, SLC4A7, BNIP3, CHUK, CRTAP, ING5, MYO3B, GPR176, NELFE, ARF4, ATP5PF, HAUS7, GATAD2B, CSNK1D, ZNF414, MRTO4, PRRX1, PHAX, EIF4EBP2, LRRC40, ALDH6A1, USP53, NDUFA10, JOSD1, SFXN3, DNAJA1, SNRPB, BZW1, GNPTAB, SPTLC1, ZNF282, SIVA1, CERS6, RBM17, ARFGAP2, RAB27A, PHF11, DCPS, VAMP5, RUNX1T1, DAGLA, WDR74, CPSF4, ZNF213, IFT52, RIC8A, LRRC15, STX6, DBT, ARMC1, NDUFS8, ADSS2, ADH5, ITM2C, PPM1F, ARHGEF2, MTA2, THRA, DRC9, DIXDC1, DPH2, POGLUT2, FIBP, PPM1K, CAP1, SS18, POLR2D, EIF4E, DCBLD1, ABCB9, TERF2, CEP290, OGFOD1, NAF1, PSMA5, HDGF, WTAP, PPP2R5D, MRPS5, PGD, GNA12, SEC23A, PRKCZ, PGM3, CSE1L, LAMTOR2, STX5, STAU2, CBR1, ZFAND2B, KIAA0319L, YARS1, BMPR2, BAIAP2L1, RGS7, MBTPS1, PPT2, CRISPLD2, SQSTM1, TIMM23, EIF2AK3, USPL1, PEX1, OCRL, CENPM, EXTL2, HAUS1, UTP14A, LUZP1, BBS4, TEX261, HEBP2, PSMD8, CTTN, NOP56, PDCD10, NOAZFP, TTL, MYO1E, SULT1A2, MAP3K1, GGH, FEZ2, ZNF462, IPO11, GRK6, RAB11B, UGGT2, GOT1, ALG11, FAM53B, ARL5A, NEK7, GPN1, ABHD8, RBPMS, CPT1A, GLI2, HIRIP3, LUC7L2, CARMIL1, PLAAT3, CSTB, MAPK7, ASNS, TTYH3, SRSF9, STK17A, SLC35E1, ACBD3, TUT1, CTCF, UBA3, PREPL, GMEB1, AAK1, ADK, VRK3, PSTPIP2, NNT, RETSAT, DSEL, ZNF3, NUP42, RPS7, DUSP26, SUSD6, DEFB131A, SMARCA2, RAB33B, ARFRP1, RHBDD1, PUM1, ARSD, SLC6A9, ADCK1, SELENOM, GJA1, SUMF2, HMGN2, FAHD1, COMT, NT5DC1, ANKRD17, CCNE1, FBXO9, GATA2, FOXN3, UBE2A, OSBPL6, ARRDC3, NAA35, PTOV1, TMEM87A, PGLS, ZNF35, APLP1, PSMG2, SPHK2, CLIC4, CASP4, FXR1, GLS, CHSY3, BRPF3, ZNF557, MRFAP1L1, FAM120A, PRICKLE4, ZNF174, COMMD3, TRIP12, NHP2, METRNL, CTR9, CDCA2, SMAP1, ASXL2, KRI1, SOWAHC, SMG7, RPS6, TP53BP1, LRRC41, SLC4A11, SLC10A3, ATL3, SRP68, HADH, NUDT1, ZBTB21, HSF2BP, GET1, MTOR, RBBP5, APH1A, ADAM15, FAIM, MRPL12, DHX30, PTPRK, AP3S1, CDAN1, TNRC6A, VPS26A, NDST1, PLOD3, FLYWCH2, DHX37, MBNL2, MANBAL, BRI3BP, ZKSCAN5, TLN1, ARHGAP18, TMEM41A, PCDH9, HSP90B1, ATG12, KRR1, RAPSN, MRM2, FNIP1, ZMYM4, AGPAT1, PAPOLA, BCORL1, DCTN2, CADM1, RNGTT, FEM1A, RILPL1, WTIP, FANCE, DOP1A, ACAD9, PARN, PRDX1, FSCN1, DUT, ERBB3, PLCD3, SUMO1, ZNF177, SMARCB1, SLC35G2, PPT1, ZNF584, PHACTR4, ASAP1, MED14, CMPK1, NOCT, DBNL, ARK2C, MIF, PIK3IP1, MTA1, NSL1, CARS1, PI4K2A, COL6A2, CCNG2, TSSC4, GUK1, ZNF609, LNPK, EEF1B2, KIAA1217, NR2F2, CAPRIN1, TBC1D9, PUF60, U2AF2, CNTLN, AFF1, NUDT18, RAB7B, SLTM, TCAF1, ACTR1A, AHCYL1, COX8A, PRKCH, RPS29, CLIP1, TUBG1, SNAPIN, BANP, FLII, NUDC, DNAJB2, PGAM4, TP53I3, MSMO1, RYK, TOP3B, GBP2, SH2B1, LRRC49, RPAIN, RGS10, DPM3, SAT2, TRIM5, RNF130, HDLBP, NBPF11, SMC3, SIRT7, PDCD6IP, FUBP3, LRRC8E, GAPDH, NCS1, CLSTN1, ZNF33B, MED19, SLFN5, TUFM, USP35, OSGIN1, YPEL5, DUS1L, COQ10A, TEF, MKKS, PAQR4, NXPE3, ACLY, TCF20, PHKB, PLCB4, MMUT, HIGD2A, G6PD, ATP6V0C, CHRNB1, DCAF12, ESS2, GNL3L, BUD31, SORT1, ARIH2, SCAPER, TPI1, XPNPEP3, LANCL1, IL10RB, ANXA5, SGK3, HNRNPA3, ADD3, VWA8, RAB6A, PELO, PSMC1, RASSF1, RBMS1, PTBP3, PEMT, XPOT, NPC2, NEDD9, SUMO2, SH2D5, CCDC43, SNW1, ZNF664, KLHL36, CKS1B, LZTS3, PI16, DDIT3, CHMP5, ZNF426, AKAP11, CXXC1, BFAR, ELF4, PPP2R5A, CDT1, DFFA, CTBP1, RRAGB, VMA22, SRSF10, CETP, CDK5RAP1, SPATA7, DYNLRB1, MRPL55, LSM14B, SMPD1, SF3B4, NIBAN1, DNAJB11, SUOX, TES, IFFO1, TSPAN3, PLEKHA5, PDXP, DLST, SAMD9, TRIM49, KLHDC3, ATXN1, SMNDC1, FKBP14, MT1F, RPL36AL, ST13, TMED7, ATG10, TULP3, ATP5PB, ZMYM6, HDAC7, CPE, LYPLA1, RBM3, PEX14, RUFY2, NDUFA11, COL27A1, HNRNPH1, ECSIT, LLGL1, IAH1, CEP350, CBS, UQCRC1, STRN4, MKNK2, JADE2, SLC9A6, SCAMP3, ATP6V0A1, TRIO, EMD, RPN2, ICA1, ERAP2, MOSPD1, RPL18, TNFRSF11B, GNB5, PDF, SPIN1, PITX2, NHLRC3, MAMDC2, RIPOR1, TRIM56, TMEM158, WDR12, H4C3, NAE1, ATP1B3, TWSG1, TLK1, STK11, MBP, MTCP1, DUSP10, SEC22B, EIF4H, CANT1, UXT, MAP4K4, FBXO17, ANGEL1, SNX3, ZDHHC9, KDM5B, CRTC2, CCN1, SEC61A2, DNMT3B, GABPA, NDC1, PRKACB, CUX1, PDLIM7, HAX1, PIEZO2, MRPL27, UBE2J2, RPL32, PPP3CA, CDC50A, ZNF142, GORAB, TALDO1, FKBP9, USP49
Column: pone.0021907.s010.xls-Sheet1-Unnamed_1
Caption: mRNAs displayed a significant difference between PD and Control cultures (N = 2647, see **Table S4**)  Fold-change gene expression changes in L-SUL-treated hONS cell lines. (XLS)  Click here for additional data file

Paper: PMC3128624
